Paper: PMC10293238
Gene lists read by software from the paper's tables and supplementary files (Rummagene). Names were converted to human gene symbols, whatever the organism studied; row order is not kept.

Column: 41467_2023_39544_MOESM1_ESM.pdf-3-Atom
Caption: Fourier transform infrared spectroscopy (FTIR). Compared with the base COF, the C=N linkages at **1**  Supplementary Information
Genes (12): BBS9 C12orf57 C2 C3 C5 C6 C7 C9 NUCLEOLIN PLAC8 SUPT20H TBL1XR1
